Paper: PMC4342183
Gene lists read by software from the paper's tables and supplementary files (Rummagene). Names were converted to human gene symbols, whatever the organism studied; row order is not kept.

Column: dddt-9-1103.pdf-5-THUMPD1
Genes (8): TM9SF3, TMEM14A, TMEM45A, TMPO, TMPRSS11A, TNPO1, TNRC6C, TRUB1

Column: dddt-9-1103.pdf-11-EGFR
Genes (5): ERBB2, FLT3, IGF1R, MET, PDGFRB

Column: dddt-9-1103.pdf-20-HSD17B3
Genes (12): BLTP2, DRC9, HSPA13, HUWE1, IDS, INCENP, JCAD, KAT2B, KBTBD3, KCTD2, KCTD3, PCLAF

Column: dddt-9-1103.pdf-21-SLC7A11
Genes (7): MTCL1, SLCO2A1, SMCHD1, SMG1, SNAI2, SPRY2, SRPK2

Column: dddt-9-1103.pdf-23-ZNF12
Genes (11): ZNF148, ZNF25, ZNF35, ZNF350, ZNF426, ZNF445, ZNF558, ZNF562, ZNF594, ZNF652, ZNF763

Column: dddt-9-1103.pdf-28-MLK3
Genes (5): MAP3K12, MAP3K13, MAP3K20, MAP3K5, MAP3K6

Column: dddt-9-1103.pdf-30-KBTBD3
Genes (7): BLTP2, BRD10, JCAD, KBTBD7, KCTD2, KCTD3, PCLAF

Column: dddt-9-1103.pdf-33-ZNF121
Genes (19): ZBTB18, ZNF132, ZNF148, ZNF180, ZNF25, ZNF30, ZNF35, ZNF350, ZNF426, ZNF445, ZNF558, ZNF562, ZNF594, ZNF644, ZNF652, ZNF700, ZNF703, ZNF711, ZNF763
